Source: Rummagene, which extracts columns of genes from supplementary tables. Genes are given as human symbols even where the study used another organism, and not in the table's order.

Genes (25): MT-ND1 MT-ND2 MT-ND3 MT-ND4 MT-ND4L MT-ND5 MT-ND6 NDUFA1 NDUFA11 NDUFA12 NDUFA13 NDUFA2 NDUFA5 NDUFA6 NDUFA7 NDUFA8 NDUFAB1 NDUFB10 NDUFB11 NDUFB4 NDUFB8 NDUFB9 NDUFS4 NDUFS7 NDUFS8
Column: v1.xml-Table_I-Ortholog_B_taurus

Paper: PMC3273332
